Paper: PMC9528698 (part 19 of 51)
Source: Rummagene, which extracts columns of genes from supplementary tables. Genes are given as human symbols even where the study used another organism, and not in the table's order.

Column: NIHMS1835045-supplement-Supp_table_27_10.xlsx-control_LMNA-Gene
Genes (219): ABCA8, ABCC9, ACTB, ADA, ADAMTS12, ADAMTS4, ADAMTS5, ADAMTS6, ADAMTS9, ADAMTSL3, ADH1B, ADISSP, AGBL5, AGT, AHI1, AK9, ANGPT2, ANGPTL1, APOD, APOE, ARHGAP15, ASIC2, ASPN, ATP1B3, B3GAT2, BCAM, BHLHE40, BICDL1, BMX, C1R, CACYBP, CAVIN2, CCL2, CD38, CD44, CD63, CDH20, CDON, CENPO, CFD, CHCHD10, CHSY1, CLIP2, CNGB3, COL1A1, COL5A3, COL6A2, COPG2, COX5A, COXFA4L2, CRISPLD2, CSF1R, CST3, CTSC, CXCL8, CYGB, CYSLTR2, DCBLD1, DDX21, DENND2A, ECE1, EDDM13, EGLN1, ENPP1, EPB41L1, EPHX1, FAM110B, FAM43A, FBLN1, FGF12, FHL2, FSD2, G0S2, GABBR2, GGT5, GPAT2, GPR176, GRIK1, GRIN3A, GSTP1, GUCY1A1, GUCY1A2, HIC1, HNRNPF, IFIT3, IFITM3, IL18R1, IL34, IMPA2, INSYN2A, ITPKB, JUNB, KANK3, KAZN, KCNJ8, KCNQ1, KCTD20, KNG1, LAMA4, LGALS1, LINGO2, LMNA, LOXL2, LRP2BP, LRP4, LYSMD2, MCC, MCFD2, MEST, MGP, MIDN, MKRN3, MMP24, MPG, MRPL47, MT-CO1, MT-CO2, MT-CYB, MT-ND1, MT-ND2, MT-ND4, MYDGF, MYH15, MYH6, MYL6, MYO10, NAV1, NDUFB7, NEURL1, NGF, NID2, NIPA2, NLGN1, NOTCH3, NRG3, OAF, OLFM2, PAMR1, PCDH17, PDE10A, PDE1C, PDE7B, PGCKA1, PI15, PIP4K2C, PLAT, PNO1, POLR2K, PROCR, PSMD7, PTGIR, PTP4A3, PTPRO, PXDNL, RAD23A, RAPGEF4, RARRES1, RASGRP2, RCC1, REM1, REV3L, RHOJ, RIPOR3, RPL27A, RPL28, RPLP0, RPLP1, RPLP2, RPS20, S100A6, SEPTIN9, SERPINE3, SERPINF1, SH2D3C, SH3GL2, SH3PXD2A, SHC4, SHISA6, SLC16A12, SLC25A4, SLC25A6, SLC29A1, SLC2A4, SNCG, SNRPG, SOCS5, SPC25, SPCS1, SPDYE5, SPRY1, SREBF1, SRPX2, ST3GAL5, STAG3, STEAP4, SURF6, SYNGAP1, TBXAS1, TCF7, TECRL, TEX14, TFPI, TGFBI, THBS4, TIMP1, TMED3, TMEFF2, TMEM273, TNFRSF1B, TPI1, TRPM3, TSPAN15, TSPAN31, TTC7A, TTYH1, ZNF521, ZNF565, ZNF593, ZSWIM7

Column: NIHMS1835045-supplement-Supp_table_27_10.xlsx-control_PKP2-Gene
Genes (167): ABCC9, ABLIM1, ACER2, ADAMTS10, ADAMTS4, ADAMTS9, ADISSP, ANGPT2, ARHGAP15, ARHGEF2, ARPC5, ATP1B1, BAHCC1, BCAM, BICDL1, BMX, C1R, CASQ2, CCL2, CDC7, CDH20, CENPO, CLK2, COL1A2, COL27A1, COL5A3, COL6A2, COXFA4L2, CSF1, DDX21, DENND2A, DRC2, EDDM13, EDNRA, EHD1, ENPEP, EPB41L1, ETS1, FAM110B, FGF12, FHL2, FHOD3, FSD2, G0S2, GAB2, GGT5, GPAT2, GRIN3A, GSTK1, GUCY1A1, HGF, HIC1, IER5L, IL18R1, IL34, IMPA2, ISYNA1, ITGA1, ITGA3, KANK3, KAZN, KCNJ8, KNG1, KNOP1, LBH, LEAP2, LMNA, LRP4, MAP3K8, MCFD2, MEF2C, MEOX2, MGLL, MGP, MIDN, MPPED2, MRGPRF, MT-ATP6, MT-ND1, MT-ND2, MT-ND3, MYH6, MYO10, MYOM2, NAB1, NEURL1, NGF, NHP2, NIPA2, NOCT, NOTCH3, NR2F2, NRIP2, NRSN2, OAF, OLFM2, OPA3, PDE10A, PDE1A, PDE7B, PDGFB, PDGFRB, PDIA5, PDLIM7, PDZK1, PI15, PIP4K2C, PKIA, PKP2, PLA2G2A, PLAC9, PLEKHG3, POLR2B, PROCR, PSMB6, PSMD7, PTGIR, PTP4A3, PXDNL, RAB26, RASL11A, REM1, RHD, RHOQ, RPL27A, RPLP0, RPLP2, RPS6KL1, RRP7A, RYR2, SEC24D, SH2D3C, SIAE, SLC29A1, SLC2A4, SMYD1, SNCG, SOCS5, SON, SORBS3, SPDYE2, SPRY1, SREBF1, SRPX2, SRSF10, SSTR2, ST3GAL5, STAMBPL1, STEAP4, SYNGAP1, SYNJ2, TBX3, TECRL, TEX14, TGFBI, THBS4, TIMP1, TKT, TLE2, TPM2, TSPAN15, TTC7A, TTYH1, WFDC1, XPO5, ZNF521, ZNF777

Column: NIHMS1835045-supplement-Supp_table_27_10.xlsx-control_PVneg-Gene
Genes (67): AAMP, ACTC1, ACTN2, ADAMTS9, ADISSP, ANKRD2, APOE, ARFGAP3, ARHGDIA, ATP1B3, CCL2, CD38, CDH20, CENPO, COX5B, COXFA4L2, DLGAP3, EID1, ENPEP, EPOR, ESRRG, FGF12, FHL2, FSD2, FYB2, G0S2, GABBR2, GALNT17, GAS1, GPAT2, GRIN3A, KANK3, KCNJ8, KCTD20, KLHL31, MLIP, MT-CO1, MT-CO2, MYBPC3, MYDGF, MYH6, MYL6, MYLK3, MYOM2, NAV1, NDUFB9, NGF, PDE7B, PTP4A3, RGL3, RPS7, RYR2, SCGN, SGCD, SH3GL2, SLC25A4, SLC2A4, SLC47A1, SMYD1, SNCG, SPHKAP, SURF6, TECRL, THBS4, TNNT2, TRDN, TTN

Column: NIHMS1835045-supplement-Supp_table_27_10.xlsx-control_RBM20-Gene
Genes (109): ABCC9, ABLIM1, ADA, ADAMTS6, ADAMTS9, ADISSP, AGBL5, ANXA2, APLNR, APOD, ARHGAP15, ATP6V1G1, BICDL1, BMX, BSG, CAVIN2, CCDC102B, CCL2, CD38, CDON, CFD, CKM, COL1A1, COL5A3, CORO2B, COX6B1, COXFA4L2, CRYAB, CYGB, DCBLD1, DENND2A, EGFLAM, ENPP1, EPB41L1, EPHX1, FAM13A, FAR2, FGF12, FYB2, GABBR2, GGT5, GRIN3A, GUCY1A2, HIC1, IFIT3, IGFBP5, IMPA2, ITPRID1, KANK3, KCNJ8, KLHL31, LAMA4, LRP4, MCC, MEST, MKRN3, MT-ATP6, MT-CO2, MT-ND2, MT-ND4, MYH6, MYO10, MYO1H, MYOZ2, NAV1, NCAM2, NCKAP5, NGF, NHSL2, NID2, NOTCH3, OAF, PACRG, PDE1C, PDE7B, PI15, PKP2, REV3L, RPL13A, RPL27A, RPLP0, RPLP2, RSAD1, RYR2, SEPTIN9, SH2D3C, SHISA6, SLC16A12, SLC22A1, SNCG, SOCS5, SREBF1, SSTR2, ST3GAL5, STEAP4, TEX14, THBS4, TIMP1, TMEFF2, TMEM273, TNFRSF1B, TNFRSF21, TNNT2, TTC7A, TTN, TUBA1B, UQCRB, WFDC1, ZNF521

Column: NIHMS1835045-supplement-Supp_table_27_10.xlsx-control_TTN-Gene
Genes (137): ABCC9, ACER2, ACTB, ACTG1, ADA, ADAMTS4, ADAMTS6, ADAMTS9, ADISSP, AGT, ANGPT2, APOD, APOE, ATP1B3, BMX, C3, CAVIN3, CCDC124, CCL2, CD63, CDH20, CFD, CHSY1, CLSTN2, COL27A1, COL5A3, COL6A2, COPG2, COXFA4L2, CRISPLD2, CSF1R, DDX21, DENND2A, EGLN1, ENPEP, ENPP1, EPB41L1, ETS1, FAM110B, FAM13C, FAR2, FHL2, GABBR2, GGT5, GPAT2, GRIN3A, GUCY1A2, HIC1, IFITM3, IGFBP5, IL18R1, ISYNA1, ITPRID1, KANK3, KCNJ8, LAMA4, LIPI, LRP4, MCC, MCFD2, MEP1B, MEST, MGP, MGST1, MKRN3, MSC, MT-ND2, MYH6, MYL6, NALF1, NAV1, NCAM2, NEURL1, NGF, NHSL2, NID2, NOTCH3, NRGN, NRIP2, OAF, OLFM2, OR2F1, OSMR, PDE10A, PDE7B, PDGFRB, PGCKA1, PI15, PLA2G2A, PLEKHG3, PLXDC1, PNRC1, PTMA, PTP4A3, PTPRO, RACK1, REV3L, RNF212B, RPL13A, RPL7A, RPLP0, RPS7, RPSA, RUNX1, SAMD1, SDC2, SEC24D, SERPINE3, SERPINF1, SH2D3C, SH3GL2, SH3PXD2A, SLC25A39, SLC25A5, SLC25A6, SLC2A4, SMC1B, SMC6, SNCG, SOCS5, SPDYE2, SREBF1, ST3GAL5, STEAP4, SYNGAP1, TBX3, TEX14, TGFBI, THBS4, TIMP1, TNFRSF19, TNFRSF1A, TNFRSF1B, TP53I11, URM1, XPO5, ZNF521

Column: NIHMS1835045-supplement-Supp_table_21_11.xlsx-control_LMNA-Gene
Genes (234): A4GALT, ABCA8, ADAM12, ADAM19, ADAMTS12, ADAMTS14, ADAMTS19, ADAMTS4, ADGRE2, ADGRL3, AFAP1, AKR1C1, ALDH18A1, ALDH1A3, ANGPTL2, ANLN, APLNR, APOD, ARAP3, ARHGEF3, ASPN, AZIN2, B3GNT5, BHLHE40, BMPER, C1GALT1, C7, CA2, CAMK1D, CAMK2A, CATSPERB, CCDC200, CCDC34, CCL2, CD101, CD247, CD38, CDON, CENPF, CFD, CHAF1B, CHRDL2, CHST6, CILP, CLIP2, CLSTN3, CMIP, COL12A1, COL15A1, COL19A1, COL1A1, COL27A1, COL3A1, COL5A1, CPXM1, CREB3L1, CTSC, DCLK1, DEPDC1B, DGKI, DIAPH3, DIO2, DPT, DTL, EDNRA, EFCC1, EGR3, ELANE, EMILIN1, ENPP2, EPHB2, ETS1, EYS, FAIM2, FAP, FBLN1, FGF10, FGF12, FGF7, FMO1, FRMD6, GALNT5, GAS2L3, GLI2, GNA14, GNAO1, GPAT3, GPRC5A, GSE1, GTSE1, GXYLT2, H2BC5, HAS2, HGF, HMBS, HS6ST2, IER3, IER5L, IGDCC4, IGFBP4, IL1R1, INSYN2B, ITIH5, KAZN, KCND3, KCNE4, KIAA1217, KIAA1755, KNL1, KSR1, LAMA4, LDLR, LEF1, LIF, LIG1, LIPG, LMNA, LOXL2, LPCAT2, LRGUK, LRP1, LRP4, LSAMP, LSP1, MANBA, MDFI, MGP, MOCOS, MRC2, MS4A6A, MXRA5, MYO10, NAV3, NCAPG, NFATC1, NGFR, NID2, NOTCH3, NOVA1, NPAS2, NXT2, PCBP3, PCDH7, PDE10A, PDE4D, PECAM1, PENK, PGF, PHACTR3, PIK3C2B, PKNOX2, PLA2G15, PLA2G2A, PLAC9, PLAU, PLAUR, PLCG2, PLEKHA4, PLK2, PLTP, PLXDC1, PMEPA1, PML, PNPLA3, POSTN, POU5F1, PRICKLE1, PRR5L, PTGFRN, PTGS1, PTN, PTPRD, RARRES1, RIPOR3, RNF152, RNF24, ROR2, RRBP1, RSAD2, RUNX1, RUNX2, S100A4, SAMD11, SDK2, SEL1L3, SELENBP1, SEMA4A, SEPTIN6, SEPTIN9, SERPINE2, SERTAD4, SH3BP2, SH3PXD2A, SHROOM2, SLC16A10, SLFN5, SNAI1, SNAP25, SORCS2, SOX4, SREBF1, ST3GAL4, ST6GAL2, STAMBPL1, STEAP2, STX1A, TENM3, TGFB3, TGFBI, THBS2, TICRR, TIPE1, TLL1, TNFAIP2, TNFAIP6, TNFRSF1A, TNFSF10, TNFSF14, TOP2A, TOX2, TP63, TRIM69, TSACC, TSHZ2, TUBB, UCHL1, UNC5B, VDR, WLS, WWTR1, ZDHHC14, ZMYND19, ZNF423, ZNRF1

Column: NIHMS1835045-supplement-Supp_table_21_11.xlsx-control_PKP2-Gene
Genes (187): A4GALT, ACADVL, ACTN1, ADAM19, ADAMTS1, ADAMTS14, ADAMTS4, ADAMTSL2, ADGRA2, ADGRE2, ADGRL3, AFAP1, ALDH1A3, AMPD3, ANGPTL2, ANLN, AP2A1, APLNR, APOL4, ARAP3, ARHGEF40, BAHCC1, BHLHE40, BMPER, C19orf18, C1GALT1, C1QTNF1, CA2, CATSPERB, CCDC34, CCL2, CDON, CEMIP, CENPF, CFD, CHAF1B, CHRDL2, CHST6, CHSY1, CILP, CLIP2, CMIP, COL18A1, COL19A1, COL27A1, COL5A1, CPXM1, CREB3L1, CSF3R, DEPDC1B, DGKI, DIAPH3, DTL, EDNRA, EGR3, ELANE, ENG, EPHB3, EYS, FAIM2, FAM163A, FMO1, FN1, FTL, GALNT5, GFPT2, GLI2, GTSE1, GUCY1A1, GXYLT2, HAS2, HES1, HSPH1, HTRA3, IER3, IER5L, IGDCC4, IGF1, IGFBP4, IL18R1, IL1R1, KANK2, KAZN, KCND3, KSR1, LAMA4, LDLR, LEF1, LIF, LIG1, LIMK1, LIPG, LOXL2, LPCAT2, LRP1, LRP4, LSAMP, LSP1, MB21D2, MDFI, MELK, MGP, MRC2, MT-ND4, NCS1, NEK6, NFATC1, NGFR, NID2, NOTCH1, NOTCH3, NR4A3, NSD2, NTRK1, NUSAP1, OAF, OSMR, P3H3, PCBP3, PDE10A, PDE4D, PDGFRB, PENK, PIP5K1B, PKN3, PKNOX2, PLA2G2A, PLAU, PLAUR, PLCG2, PLTP, PLXDC1, PLXND1, PMEPA1, POSTN, PRICKLE1, PTN, PTPRT, PXDN, RAI1, RARRES1, RIPOR3, RNF152, ROR2, RRBP1, RRP1B, RUNX1, SAMD11, SDK2, SEL1L3, SEMA4A, SEPTIN6, SEPTIN9, SERPINE2, SERTAD4, SH3BP2, SH3PXD2A, SIRAL2, SLC17A9, SLC7A1, SLC7A5, SNAP25, SOX4, SP140, SREBF1, ST3GAL2, ST3GAL4, ST6GAL2, STK10, STX4, SURF6, THBS2, TLL1, TMEM176B, TNC, TNFAIP6, TNFAIP8, TNFRSF1A, TOP2A, TSHZ3, UBASH3B, UNC5B, VDR, VEGFA, VWCE, ZCCHC24, ZNF423

Column: NIHMS1835045-supplement-Supp_table_21_11.xlsx-control_PVneg-Gene
Genes (52): ADAMTS14, ADAMTS4, ADAMTS9, ALDH1A3, ANGPTL2, BHLHE40, C14orf132, CATSPERB, CCL2, CFD, CHSY1, CILP, CMTM8, CYFIP2, DGKI, EGR3, EYS, FAP, FTL, GAS2L3, GPRC5A, GUCY1B1, HES1, IL1R1, KAZN, KSR1, LIF, LIPG, LMNA, MARCHF3, MOCOS, PABPC1, PCBP3, PENK, PLA2G2A, PLAU, POSTN, PRR5L, RASSF3, RUNX1, S100A4, SAT1, SEMA4A, SLC17A9, SOX4, SPNS2, ST6GAL2, TMEM176B, TNFAIP6, TOP2A, TOX2, ZNF804B

Column: NIHMS1835045-supplement-Supp_table_21_11.xlsx-control_RBM20-Gene
Genes (119): ADAM12, ADAMTS14, ADAMTS6, ADAMTS9, ADAMTSL2, ADGRE2, AFAP1, ALDH18A1, ALDH1A3, AMPD3, ANGPTL2, APLNR, APOL4, ARHGEF40, AVIL, BHLHE40, C1GALT1, CACNA2D3, CAMK1D, CCL2, CD101, CD248, CDON, CENPF, CFD, CHRDL2, CHST11, CILP, CMIP, COL27A1, DCLK1, DEPTOR, DGKI, DIO2, DNM1, DNMT1, EPHB2, EPHB3, FBLN1, FRMD6, FST, GFPT2, GLI2, GNA14, GNAO1, GRID2, GSE1, HAS2, HGF, HIC1, HMBS, HMCN2, HTRA3, IER5L, IGDCC4, IGF1, IGFBP4, INSYN2B, KAZN, KCND2, KCND3, KSR1, LAMA4, LDLR, LIF, LIPG, LRP1, LRP4, LSAMP, LSP1, MRC2, MYRF, NEK6, NID2, NPAS2, NTRK1, PCBP3, PDE10A, PDE1C, PDZRN3, PENK, PKNOX2, PLA2G2A, POSTN, PRAG1, PRICKLE1, PRR5, PRR5L, PTGFRN, RARRES1, RASA3, RIPOR3, RRBP1, SAMD11, SELENBP1, SEMA4A, SEPTIN9, SERPINE2, SH3BP2, SH3PXD2A, SHROOM2, SNAP25, SOX4, SPNS2, ST3GAL4, ST6GAL2, TGFB3, THBS2, TMC6, TMEM176B, TNPO2, TOP2A, TOX2, TSHZ2, UBA6, UNC5B, VWCE, ZMYND19, ZNF423

Column: NIHMS1835045-supplement-Supp_table_21_11.xlsx-control_TTN-Gene
Genes (128): ADA, ADAMTS14, ADAMTS19, ADAMTS4, ADAMTSL2, AFAP1, ALDH1A3, AMPD3, ANGPTL2, APLNR, APOD, ARHGEF3, ATP1B3, BCL3, BHLHE40, BMPER, C11orf96, C3, C6, C7, CATSPERB, CCL2, CCN1, CD38, CDON, CENPO, CFD, CHRDL2, CHST11, CHSY1, CILP, CNTNAP2, COL15A1, CTSC, DCLK1, DEPTOR, DGKI, EDNRB, EGR1, ELANE, ENG, EYA1, EYS, FAIM2, FAM107A, FBLN1, FGF7, FLOT1, FOS, GADD45B, GNA14, GNAO1, GPRC5A, GRID2, HAS2, HES1, ID2, IFITM2, IGFBP4, INSYN2B, JUNB, KAZN, KCND3, KCNE4, KSR1, LAMA4, LDLR, LITAF, LMNA, LPCAT2, LRP1, LRP4, LSAMP, LYG2, MGP, MGST1, MIDN, MRC2, MT1M, MT2A, MTSS2, MYOF, NAMPT, NAV3, NECAP2, NFATC1, NGF, NOVA1, NR2F1, NR4A1, NRP1, PDE10A, PDE1A, PDGFRB, PKNOX2, PLA2G2A, PLAT, PLAU, PLXDC1, PNRC1, PPARG, PRICKLE1, PRR5L, PTGIS, RARRES1, RIPOR3, RNF152, RNF24, RUNX1, S100A4, SAMD11, SELENBP1, SEPTIN9, SERTAD4, SOCS3, SPDYE2, STEAP2, STEAP4, TIMP3, TIPE1, TMC6, TNFAIP2, TNFAIP6, TPM4, UNC5B, USP39, WT1, ZFP36

Column: NIHMS1835045-supplement-Supp_table_27_1.xlsx-LMNA_control-Gene
Genes (383): ABCA5, ABHD3, ACTN1, ACTN4, ADAMTS13, ADCY1, ADGRF5, ADGRG7, ADGRL3, ADM, AEBP1, AFF2, AFF3, AGAP1, AGAP3, AGPAT5, ALKBH8, AMOTL1, AMOTL2, ANK2, ANK3, ANKS1A, ANO6, ANTXR1, ANTXR2, APBA1, APP, ARHGAP10, ARHGAP17, ARHGAP21, ARHGAP24, ARHGAP44, ARHGAP6, ARHGEF26, ARHGEF7, ARL15, ASAP1, ASTN1, ATF3, ATOH8, ATP10A, ATP10D, BCAT1, BCL2, BCL6, BICC1, BLTP1, BMP2, C1orf198, C2CD3, C2CD5, C5, CAB39, CABP1, CADPS2, CAMLG, CARMIL1, CASK, CCN1, CCN2, CCND1, CCNH, CD302, CDH6, CDS2, CEP350, CERS6, CFAP96, CFLAR, CHST8, CHSY3, CLIC4, CLIP1, CLMN, CNN1, CNN3, CNNM2, CNR1, CNTN4, COL25A1, COL8A1, CPM, CRACR2A, CRIM1, CSAD, CSRNP3, CTDSPL, CTPS2, CYP26B1, CYP7B1, DCAF4, DCLK3, DDAH1, DDX17, DDX60, DENND3, DEPP1, DGKB, DGKG, DOCK10, DOCK9, DPY19L2, EDIL3, EEF2K, EEPD1, EFR3A, EGFR, ELL2, ELMOD1, ELN, ENAH, ERC1, EVL, EXT1, FAM241A, FAM78B, FARP2, FAT3, FBN1, FBN2, FBXO32, FEM1C, FES, FGF14, FGFR1, FHL1, FHL5, FIGN, FKBP5, FLNA, FLNB, FLT1, FMNL2, FNIP2, FOS, FOSB, FOXO1, FOXO3, FRMD4A, FSTL1, FTO, GATA6, GEM, GLS, GOLGA8A, GPCPD1, GRB10, GRIP2, GRK3, HBB, HDAC9, HK2, HNRNPU, HS3ST2, HSDL2, HSPA1A, HSPA1B, HSPG2, HTR7, IDS, IFFO2, IFT57, IRAG1, IRAK3, IRF2BP2, ITGA2, ITGA4, JAK1, JAK2, KCNAB1, KCNQ3, KCTD12, KDM7A, KLHL29, LAMB1, LARGE1, LBH, LDB3, LGI4, LPP, LRRC17, LRRC8A, LYRM1, MACF1, MAF, MAMLD1, MAN1A1, MAP1B, MAP2, MAP3K5, MCU, MERTK, MITF, MLLT3, MOB3B, MOK, MSH4, MTMR10, MTSS1, MX2, MYADM, MYH11, MYO10, MYO1D, MYOF, NAP1L1, NAPB, NBEAL1, NCALD, NCKAP5, NCKIPSD, NCOA3, NCOA7, NEDD9, NFASC, NFIA, NHS, NHSL1, NIBAN1, NKD1, NLGN4X, NNMT, NPAS2, NPAS3, NPIPB5, NR4A1, NRCAM, NTRK3, NUDCD1, NUMBL, OSBPL8, PACSIN2, PAG1, PALLD, PALM2AKAP2, PAPPA2, PARD3B, PCDH9, PCSK6, PDLIM3, PELI2, PER1, PICALM, PIK3CA, PIK3R1, PIP4K2A, PKD2, PLCG2, PLD5, PLEKHH2, PLPP3, PLPPR4, PLXDC2, PLXNA2, PPARG, PPME1, PPP1CA, PRELID2, PREX2, PRIM2, PRKAA2, PRR16, PSMD10, PTGER2, PTPN13, PTPN14, PTPRG, PTPRZ1, RAB8B, RALGAPA2, RAPGEF2, RAPGEF5, RASAL2, RASGEF1B, RBM20, RBMS3, RBPMS, RCAN2, RCOR3, RERG, RFTN1, RGS6, RHOB, ROCK2, RTN4, RTTN, RXRA, SAMD3, SAMD4A, SAMHD1, SCN3A, SCN7A, SDC4, SDK1, SEPTIN8, SERPINE1, SEZ6L2, SFSWAP, SH3BGRL, SH3RF3, SKI, SLC10A6, SLC19A2, SLC1A5, SLC20A2, SLC26A3, SLC27A6, SLC2A1, SLC38A11, SLC38A2, SLC39A11, SLC6A1, SLC7A2, SLCO3A1, SLIT2, SLN, SMARCA2, SMOC2, SNAI2, SNCAIP, SND1, SNTB1, SOD3, SORBS1, SOS2, SOX6, SPAG9, SPTBN1, SRGAP1, SSBP3, STIM1, STK39, STMN1, STT3B, STXBP4, SUCO, SULF1, SWAP70, SYNE2, TACC1, TBC1D1, TBCK, TBL1X, TCF7L1, TCF7L2, TDRD7, TGFB3, TGM2, TIMP2, TIPARP, TLR2, TMEM119, TMEM245, TMEM50B, TMTC1, TNC, TOGARAM2, TOP1, TPM1, TRIM22, TRIO, TRPC6, TSC22D3, TXNIP, USP13, USP24, USP31, USP7, UTRN, VCL, VEGFA, VEGFC, WDFY3, WDR41, XAF1, XPO1, XYLT1, YAP1, ZBTB16, ZFAND5, ZNF217, ZNF385D, ZNF704

Column: NIHMS1835045-supplement-Supp_table_27_1.xlsx-PKP2_control-Gene
Genes (185): ABCA10, ADGRF5, AFF1, AFF3, AGTR1, ANKRD6, ANKS1A, ANO3, APBB2, ARHGAP10, ARHGAP24, ARHGAP44, ARHGAP6, ARHGEF7, ARL15, ARL17B, ATOSA, ATP10A, ATP10D, BCAR3, BCL6, BICC1, BIN1, BMP2, CARMIL1, CBR4, CCDC68, CCN1, CCN2, CCND3, CDK8, CEP85L, CERS6, CLASP2, CLIC4, CLMN, CPEB3, CPM, CREB5, CTDSPL, CUL2, CYP7B1, DENND3, DIP2C, DNAI4, DOCK9, DPY19L2, EEF2K, EGFR, ELN, ENOX2, EXT1, EZR, FAT3, FBXL13, FBXO32, FGFR1, FHL1, FHL5, FKBP5, FLNB, FLT1, FMNL2, FOXO3, FRAS1, FRMD4A, FTO, GJA4, GPC3, HDAC9, HS3ST2, HTR7, IQCN, IRAK3, ITGA4, JADE1, JAK2, KLF12, KLHL29, KYAT1, LAMA2, LAMB1, LARGE1, LDB3, LEPR, LGI4, LIMD1, LINGO1, LPP, LRRC17, MAP2K6, MAP3K5, MCU, MERTK, METTL4, MIDEAS, MLLT3, MOB3B, MTSS1, MYO10, NAP1L1, NCALD, NCOA3, NFASC, NIBAN1, NLGN4X, NNMT, NPAS3, P2RY14, PALLD, PAPSS2, PARD3B, PCDH9, PEG10, PELI2, PER1, PICALM, PID1, PIK3CA, PIK3R1, PKD2, PLD5, PLXDC2, PPARG, PRELID2, PREX2, PRKCA, PRR16, PTEN, PTPN13, PTPN14, RAB8B, RAPGEF2, RAPGEF5, RASAL2, RASGEF1B, RBM20, RBPMS, RCAN2, RERG, RHOB, RNLS, ROCK2, RTN4, RTN4IP1, SAMHD1, SCARB2, SCN7A, SEMA3D, SLBP, SLC10A6, SLC35E3, SLC38A11, SLC38A2, SLC39A11, SLITRK4, SMOC2, SNX31, SPRED2, STIM1, STK17B, STK24, TACC1, TCF7L2, THAP3, THSD7B, TIPARP, TMEM38B, TMTC1, TMX4, TNC, TPM1, TRARG1, TRIM22, TSC22D3, UPB1, VCL, WDR17, ZBTB16, ZFAND5, ZMYND8, ZNF311, ZNF471, ZNF704, ZRANB1

Column: NIHMS1835045-supplement-Supp_table_27_1.xlsx-PVneg_control-Gene
Genes (82): ADGRF5, AFF2, AGAP1, ANKS1A, ARHGAP10, ARHGAP44, ARL15, ASTN1, ATP10D, BICC1, C9orf153, COL12A1, CTDSPL, CYP7B1, DGKB, DLGAP1, DNAH11, DNAI4, DOK6, EXT1, FAAP100, FAM78B, FBXO32, FGF14, FKBP5, FOS, FOSB, FRMD4A, FTO, HDAC9, IFI44L, INCA1, ITGA2, KCNAB1, KCNQ3, KIF13A, LAMA2, LARGE1, LDB3, LRFN5, MAP2, MCU, MOB3B, MS4A6A, MX1, MYO1D, NBEAL1, NFASC, NLGN4X, NPAS2, NPPB, P2RY14, PALM2AKAP2, PELI2, PIK3CA, PLD5, PLXDC2, PREX2, PRR16, PTPRG, RAPGEF2, RASAL2, RCAN2, SAMD4A, SCN3A, SCN7A, SH3BP4, SLC38A11, SLC6A1, SLITRK4, SMOC2, SNTB1, STAT4, TCF7L1, TMTC1, TRIO, TRO, TRPC6, UNC13B, XAF1, ZBTB16, ZNF704

Column: NIHMS1835045-supplement-Supp_table_27_1.xlsx-RBM20_control-Gene
Genes (182): A2M, ABCA6, ACAN, ACTA2, ACTN1, ACTN4, ACTR3, AFF3, AKAP6, ALKAL2, ANKS1A, ANO3, ARHGAP10, ARHGAP24, ARHGAP44, ARHGEF26, ARHGEF7, ASPN, ATF3, ATOSA, ATP10D, ATP9A, BMP2, CARMIL1, CCN1, CCN2, CDC37L1, CEP350, CEP44, CHRM3, CLMN, CNN1, CNN3, CNNM2, CNTN4, CREB5, CRIM1, CSAD, CTDSPL, CTPS2, CYP7B1, DACH1, DDAH1, DENND3, DEPP1, DGKG, DHX9, DIPK1A, DNAI4, DOCK9, ELN, ENAH, EXT1, FBXO32, FECH, FHL5, FKBP5, FLI1, FLNA, FNIP2, FOS, FOSB, FRAS1, FRY, FTO, GEM, GLS, GOLGA8B, GPC6, GTF2H2, HBA2, HBB, HDGFL3, HIP1, HSDL2, ID4, IFT43, IGSF11, INPP4B, INPP5A, IRAK3, KCNAB1, KIF13A, KLHL42, LAMA2, LBR, LDB3, LPP, LTBP1, MAML3, MAP1B, MAP2, MAP3K5, MCU, MDFIC2, MEOX2, MINDY2, MOB3B, MPIG6B, MRAS, MSRB3, MTSS1, MYH11, MYO1D, MYO1E, MYOF, MYOM1, NBEAL1, NCKIPSD, NEDD9, NFASC, NIBAN1, NNMT, NOS1AP, NPPA, NPPB, NR4A1, OPCML, P2RY14, PALLD, PALM2AKAP2, PAPPA2, PARD3B, PCDH9, PDLIM3, PELI2, PGR, PICALM, PKD2, PLA2G4A, PLD5, PLXDC2, PREX2, PTPRG, RAPGEF2, RASAL2, RBPMS, RCAN2, RGS7BP, RNF180, ROCK1, RTN4, SAMD4A, SAMHD1, SCN3A, SCN7A, SDK1, SLC38A11, SLC38A2, SLC6A1, SLITRK4, SMOC2, SNTB1, SORBS1, SPINDOC, SSBP3, STK38L, STOX2, SULF1, SWAP70, TAGLN, TBL1X, TESK2, THBS1, TIPARP, TMTC1, TOGARAM2, TPM1, TPM4, UBE2H, UBE3B, USP24, UTY, VCL, VGLL3, WDFY3, WIPF3, WNK3, YAP1, ZBTB16, ZNF385D, ZNF704

Column: NIHMS1835045-supplement-Supp_table_27_1.xlsx-TTN_control-Gene
Genes (150): ABCA10, ABCA5, ADGRF5, AFF2, AFF3, AGAP1, AGAP3, ANKRD6, ANKS1A, APBA1, ARHGAP10, ARHGAP24, ARHGAP44, ARHGEF7, ARL15, ARL17B, ATP10A, ATP10D, BCAT1, BCL6, BICC1, BMP2, CABLES1, CARMIL1, CCDC68, CCDC88A, CENPC, CERS6, CLMN, CNNM2, CPEB3, CPM, CTDSPL, DDX60, DENND3, DNAI4, DOK6, EGFR, ELF1, ELN, EXT1, EZR, FBXO32, FGF14, FHL5, FIGN, FILIP1, FKBP5, FLT1, FOSB, FOXO3, FRAS1, FRMD4A, FUT8, GAB1, GATA6, GCNT4, GPCPD1, GRB10, HBB, IRAK3, ITGA4, JAK1, KALRN, KANK1, KIF13A, KLHL29, LAMA2, LAMB1, LARGE1, LDB3, LGI4, LMO3, MAP2K6, MAP3K5, MAP3K7CL, MB, MERTK, MOB3B, MOK, MTSS1, NAP1L1, NFASC, NLGN4Y, NNMT, NPPA, NPPB, P2RY14, PALLD, PARD3B, PELI2, PICALM, PID1, PIK3CA, PIK3R1, PLD5, PLXDC2, PLXNA2, PPP1CB, PRELID2, PREX2, PRR16, PTEN, PTPN13, PTPN14, PTPRG, RAPGEF2, RAPGEF5, RARS2, RASAL2, RCAN2, RERG, RNF115, RNF180, RTTN, SAMHD1, SCN3A, SCN7A, SDK1, SLC1A3, SLC38A11, SLC38A2, SLC39A11, SLC6A1, SLN, SNX31, SPACA5, SPSB1, SPTBN1, STK39, TBC1D1, TFPT, TIPARP, TMC7, TMEM116, TMEM50B, TMTC1, TOGARAM2, TOP1, TOX2, TPM1, TRIM22, TSC22D3, UPB1, USP24, ZBTB16, ZFAND5, ZNF385D, ZNF483, ZNF704

Column: NIHMS1835045-supplement-Supp_table_45_12.xlsx-control_LMNA-Gene
Genes (10): CCL2, DPY19L2, FCGBP, HIVEP3, HMGXB4, MYH7B, PDE1C, PLN, RPUSD4, RYR2

Column: NIHMS1835045-supplement-Supp_table_45_12.xlsx-control_RBM20-Gene
Genes (5): CCL2, DOCK3, IFI44L, IGSF6, TRPV4

Column: NIHMS1835045-supplement-Supp_table_45_12.xlsx-control_TTN-Gene
Genes (19): CCL2, CD14, CD209, CLEC7A, CR1L, FCGBP, FPR1, GLIPR2, HIVEP3, HPGDS, IFI44L, IGSF6, LGMN, LITAF, MYH7B, RHOU, TPRG1, TRPV4, TUBA1A

Column: NIHMS1835045-supplement-Supp_table_27_2.xlsx-control_LMNA-Gene
Genes (92): ACE2, ACSM4, ADAMTS9, ADCYAP1R1, AGBL1, AHR, APOD, APOE, ATP1B3, BMX, C7, CA1, CCL2, CD38, CDH20, CDON, CENPO, CFD, CIITA, COL6A2, DARS2, ELP6, EMCN, EMILIN1, FAM110B, FAM227B, FGF12, FST, FUT2, GABBR2, GRIK1, IGFBP5, IGSF1, ITPRID1, KCND2, KCNJ8, KCNQ1, KIRREL3, LRP4, MARCHF1, MCC, MEF2C, MFGE8, MKRN3, MT-CO1, MTUS2, MYH6, NAT9, NAV1, NEURL1, NGF, NXN, OLFM2, PASK, PCBP3, PCOLCE, PDE10A, PDE7B, PGCKA1, PHYHIPL, PI15, PITPNC1, PLPP7, PTGES2, PTP4A3, PTPRO, RAB11A, RFC5, RGL3, RIGI, RIMS1, RIPOR3, RNF25, SELENBP1, SEMA3A, SERPINE3, SHMT1, SLC2A4, SLC9C1, SNCG, SPDYE16, SRPX2, SSTR2, ST3GAL5, SYNGAP1, TIMP1, USP50, YEATS4, ZNF329, ZNF423, ZNF521, ZNF565

Column: NIHMS1835045-supplement-Supp_table_27_2.xlsx-control_PKP2-Gene
Genes (78): ADA, ADAMTS10, ADAMTS4, ADAMTS9, APOD, APOE, ATP1B3, BCL3, BHLHE40, BMX, C11orf96, C7, CCL2, CCL21, CHSY1, CMTM7, COL6A2, CRISPLD2, DDX18, DDX39A, DOCK6, ECE1, ENPEP, FAM110B, FGF10, GADD45B, GRID2IP, GSTK1, HGF, HSPB7, ID3, IER5L, JUNB, LDHA, LRP4, MEF2C, METTL2A, MKRN3, MRPL27, MT-ATP6, MT-CO1, MT-ND2, MT-ND3, MT-ND5, NAV1, NGF, NR4A3, NXN, OSBPL10, OSMR, PALM, PDE10A, PDGFRB, PGCKA1, PI15, PLXNC1, PTMA, PTP4A3, RBFOX1, REM1, RGL3, RPLP0, RRBP1, RYR2, SERPINE3, SH3PXD2A, SLC7A5, SOCS3, SPDYE2, SPRY1, SSBP4, SSTR2, ST3GAL5, TGFBI, TIMP1, TMEM38A, TWIST2, ZNF423

Column: NIHMS1835045-supplement-Supp_table_27_2.xlsx-control_PVneg-Gene
Genes (44): ABLIM1, ADAMTS9, APOD, BHLHE40, CCL2, CDH20, CFD, CMYA5, DHX16, EIF1B, FGF12, FST, GDAP1, GRIK1, IGFBP5, ISOC2, LRP4, MKRN3, MOB4, MT-ATP6, MT-CYB, MTUS2, MYH6, NGF, PA2G4, PDE10A, PI15, PITPNC1, PKD2L2, PLA2G2A, PTP4A3, PXDC1, RPLP2, RYR2, S100A6, SERPINE3, SRPX2, ST3GAL5, STX3, TIMP1, TPM2, TUBA1B, ZNF565, ZNF830

Column: NIHMS1835045-supplement-Supp_table_27_2.xlsx-control_RBM20-Gene
Genes (61): ADAMTS15, ADAMTS9, ADCYAP1R1, ADISSP, APOD, ATP1B3, BHLHE40, BMX, C7, CCL21, CD38, CDON, CFD, CHSY1, COL6A2, COX6A2, CRISPLD2, DCDC1, DDIT4, ENPEP, FAM43A, FGF12, FRMD3, GABBR2, IGFBP5, KCNE4, KCNJ8, KCNQ1, LMOD2, LRP4, MAPT, MCC, MOV10, MT-ND2, MYL3, NGF, NPC2, NXN, OSBPL10, PCBP3, PDE10A, PDE7B, PDGFRB, PI15, PITPNC1, POR, PTP4A3, RPL31, RYR2, RYR3, SERPINE3, SLC1A2, SLC2A3, SNRPD2, SSTR2, STARD8, STXBP6, TMEM14A, TOB1, ZNF423, ZNF565

Column: NIHMS1835045-supplement-Supp_table_27_2.xlsx-control_TTN-Gene
Genes (89): ACTB, ACTG1, ADAMTS9, ADGRE5, APOD, APOE, ATP1B3, BHLHE40, C1R, C7, CCDC102B, CCL2, CCL21, CD63, CFAP97, CFD, CMTM8, COL6A2, CRISPLD2, EMILIN1, ERG28, FAM110B, FGF10, FST, GABBR2, GMPPB, GPR20, HIC1, HIF3A, IER5L, IFITM3, IGFBP5, IL34, KCNJ8, LAMP1, LRP4, MAP3K8, MEF2C, MKRN3, MMAA, MPDU1, MT1A, MT1X, MT2A, MYH6, NACA, NAV1, NGF, NPC2, OSBPL10, PCBP3, PDE10A, PDE7B, PFN1, PHACTR3, PI15, PITPNC1, PLA2G2A, PROS1, PTMA, PTP4A3, RAD51B, RBFOX1, RIGI, RPL10, RPL13A, RPLP2, RPS18, RPSA, SERPINE1, SERPINE3, SLC2A3, SLC2A4, SLC2A8, SLC7A5, SNCG, SOCS3, SPDYE2, SRPX2, SSTR2, ST3GAL5, STXBP6, SYNPO2, TCF19, TGFBI, TIMP1, TMEM165, ZNF423, ZNF521

Column: NIHMS1835045-supplement-Supp_table_65_3.xlsx-LMNA_control-Gene
Genes (11): AFF3, COLEC12, IL1RAPL1, LIN7A, LMOD1, NLGN4Y, PWWP3B, SESN3, SGIP1, TMPO, UTY

Column: NIHMS1835045-supplement-Supp_table_21_1.xlsx-control_LMNA-Gene
Caption: states, upregulated DEGs included genes involved in extracellular matrix (ECM) remodeling (Figs. S9-11, Table S15-**21**)
Genes (318): A4GALT, ABCF1, ACE2, ACKR3, ACTB, ACTG1, ACTN1, ACVRL1, ADAM12, ADAMTS12, ADAMTS14, ADAMTS2, ADAMTS4, ADAMTSL2, ADGRL3, ADM, AFAP1, AIM2, ALDH1A3, ANGPTL2, ANKH, APLNR, ARHGEF3, ASS1, AZIN2, BAHCC1, BCAR1, BCL3, BEGAIN, BHLHE40, BIN1, BMP8A, BRCA2, C3, CA2, CCDC34, CCDC97, CCL11, CCL2, CCN1, CCN4, CCR7, CD101, CDC7, CDK18, CDON, CEMIP, CFD, CHD3, CHRDL2, CHST11, CHSY1, CIITA, CLIC1, CMIP, CNN2, CNTNAP2, CNTROB, COL15A1, COL19A1, COL1A1, COL27A1, COL5A1, COL6A1, COL6A2, CREB3L1, CRY1, CSF1R, CSRP1, CTHRC1, CXCL12, CXXC5, DAB2, DACT1, DBX2, DDX3Y, DGKD, DGKI, DIAPH3, DIO2, DLK1, DNAJA1, DOCK2, DOCK8, DOK1, DTX1, EDNRB, EHD1, EHD2, EIF4G1, ELF4, ERG, ETS1, EVA1A, F3, FADS2, FAIM2, FAM163A, FBL, FBLIM1, FBN2, FBXO30, FBXO41, FGF10, FGF18, FGF7, FLNA, FLNB, FMNL1, GEM, GNAO1, GPC6, GPRC5A, GPS2, GRK5, GSE1, GSPT2, GXYLT2, HES1, HGF, HIC1, HIVEP3, HMCN1, HMCN2, HRH1, IER2, IER3, IER5L, IGDCC4, IGFBP4, IL34, INSRR, INSYN2B, IRAK2, ITGA11, ITIH5, KANK2, KAZN, KCND3, KCNQ1, KDELR3, KIAA1217, KIAA1755, KIFC3, KLF10, KSR1, LAMA4, LCP2, LDLR, LFNG, LGALS1, LGALS2, LIF, LIPG, LMNA, LOXL2, LOXL3, LRIG1, LRP1, LRP4, LRRC32, LRRC59, LRRK1, LSAMP, LSMEM2, LSP1, LYVE1, MCTP2, MRAS, MRC2, MREG, MSC, MYADM, MYH9, MYL6, MYOF, NAA40, NAV3, NCS1, NECTIN1, NEK6, NFATC1, NFKB2, NGF, NHSL2, NOLC1, NOTCH1, NOTCH3, NPPC, NR4A1, NR4A3, NRP1, NXN, ODF2, OLFM2, OSMR, P2RY8, P3H1, PCBP3, PCDH7, PCSK1, PDGFRB, PDIA5, PFKFB3, PGF, PIM1, PKDCC, PKM, PKNOX2, PLA2G4A, PLAU, PLAUR, PLCG2, PLEKHA4, PLEKHG3, PLK2, PLOD2, PML, POR, PPARGC1B, PPP1R36, PPP4R4, PRAG1, PRDM16, PRICKLE1, PTCH2, PTGFR, PTGIR, PTGS1, PTPA, PTPRE, RAB39A, RAI14, RAMP1, RARRES2, RASA3, RCN1, RELB, RERG, RET, RGS3, RNF152, ROR2, RRBP1, RUNX1, S100A4, SAMD11, SBNO2, SDC3, SEL1L3, SELENBP1, SEMA4A, SEPTIN9, SERPINE2, SF3A3, SH2D2A, SH3BP2, SH3PXD2A, SHOX2, SIRPA, SLC17A9, SLC22A3, SLC2A3, SLC7A1, SLCO2B1, SLIT3, SMTN, SOCS3, SORCS2, SOX4, SPACA6, SPON1, SREBF1, SREBF2, SRP68, SSC5D, ST3GAL2, ST6GAL2, STARD4, STAT3, STEAP1, STK10, SULF2, SYK, SYNJ2, SYNPO, SYT7, TBC1D22B, TBXAS1, TCEAL9, TEAD4, TGFB3, TGFBI, THBS2, TLL1, TMED3, TMEM217, TNFAIP6, TNFRSF12A, TP53I11, TPM4, TRIB1, TRIP10, TSHZ3, TTYH2, TUBB, TVP23A, UBASH3B, UBTD1, UNC5B, VASP, VAV2, VDR, VEPH1, VMP1, WDR1, ZFP36, ZNF703

Column: NIHMS1835045-supplement-Supp_table_21_1.xlsx-control_PKP2-Gene
Caption: states, upregulated DEGs included genes involved in extracellular matrix (ECM) remodeling (Figs. S9-11, Table S15-**21**)
Genes (420): ABCB9, ACE2, ACLY, ACSL4, ACTN1, ADA, ADAM12, ADAMTS12, ADAMTS14, ADAMTS2, ADAMTS4, ADAMTS6, ADAMTSL2, ADCY7, AFAP1, AIM2, ALDH18A1, ALDH1A3, ALPK2, AMPD2, ANGPTL2, APLNR, ARAP3, ARFGAP1, ARHGAP28, ARHGEF25, ARHGEF40, ASS1, AZIN2, BAHCC1, BAIAP2, BCAR1, BCL3, BCL9L, BEGAIN, BGN, BHLHE40, BHLHE41, BIN1, BMP1, BMP8A, BRPF3, BRSK1, C16orf95, CA13, CA2, CAVIN1, CBFA2T3, CCDC34, CCDC97, CCL11, CCL2, CCN1, CCN4, CD101, CD82, CDC42EP1, CDK18, CDON, CEMIP, CERCAM, CHD3, CHD4, CHRDL2, CHST15, CHSY1, CIITA, CILP, CLIP2, CMIP, COL19A1, COL1A1, COL27A1, COL5A1, COL6A1, COL6A2, CPNE5, CREB3L1, CSF1R, CSRP1, CTSC, CXCL12, DAB2, DAB2IP, DACT1, DBX2, DDX21, DEF6, DGAT1, DGKI, DIAPH3, DIO2, DNAJC5, DOC2B, DOCK2, DOCK6, DOCK8, DOK1, DOT1L, DRAM1, DRC11, DZIP1L, EDNRB, EEPD1, EGR3, EHD1, EIF4G1, ELANE, ELF4, ELOVL5, EMILIN1, ENG, ENPP1, EPHB2, ERG, ESRRA, ETS1, EVA1A, FAIM2, FAM163A, FAM20C, FAM50A, FASN, FAT1, FBLIM1, FBN2, FGF10, FGF11, FGF18, FGF7, FHL3, FHOD3, FLII, FLNB, FLOT1, FMNL1, FN1, FNDC1, FOXC1, FOXP4, FTSJ1, FXYD5, GALNT5, GAP43, GATAD2A, GEM, GFPT2, GLI2, GLIS2, GNAO1, GOLGA2, GPRC5A, GPX8, GRAMD4, GRIN2D, GSE1, GSPT2, GTF2IRD1, GXYLT2, H4C3, HES1, HGF, HIC1, HIVEP3, HMOX1, HNRNPAB, HOMER1, ICAM1, IER3, IER5L, IFFO2, IGDCC4, IGFBP4, IL18BP, IL1R1, IL34, IL4R, INSRR, INSYN2B, ISLR, ITGA11, ITPRIP, KANK2, KCND3, KCNE4, KDELR3, KDM6B, KIAA1217, KIAA1755, KIF21A, KIFC3, KLF10, KLHL15, KSR1, LAMA4, LDLR, LEF1, LFNG, LGALS1, LGALS2, LIF, LIMK1, LIPG, LMAN1, LMCD1, LMNA, LOXL2, LOXL3, LPCAT4, LRP1, LRP4, LRRC59, LSAMP, LSP1, LYSMD2, LZTS1, MAMLD1, MAP2K3, MAPK7, MARCOL, MEOX1, MFAP2, MIDN, MINAR1, MMP14, MON1A, MRAS, MRC2, MRGPRF, MSC, MXRA5, MYH9, MYO9B, MYOF, MYPN, NCS1, NDST1, NEK10, NEK6, NES, NFATC1, NFKB2, NGFR, NID2, NOL4L, NOTCH1, NOTCH3, NPPC, NR4A1, NR4A3, NSMF, NTRK1, NUAK1, NXN, OAF, ODF2, OLFM2, OPA3, OSMR, P3H1, PAK3, PARM1, PCBP3, PCDH7, PDE10A, PDGFRB, PDIA5, PDLIM4, PDLIM7, PECAM1, PGF, PHKG2, PHLDB3, PIEZO2, PIM1, PIP5K1C, PITRM1, PKDCC, PKM, PKNOX2, PLA2G2A, PLAU, PLAUR, PLCG2, PLEKHA4, PLEKHG2, PLEKHG3, PLEKHO1, PLIN3, PLK2, PLOD2, PLXND1, PMEPA1, POLR3D, PPARGC1B, PPP1R18, PRAG1, PRICKLE1, PTCH2, PTGFRN, PTGIR, PTGS1, PTPA, PTPRE, PXDN, RAB7B, RAI1, RAI14, RAMP1, RARA, RASA3, RASL12, RASSF2, RASSF9, RCN1, RCOR1, RELB, RET, RFTN1, RNF122, RNF152, ROR2, RRBP1, RUNX1, SAMD11, SCAMP5, SDC3, SDK2, SEL1L3, SEPTIN6, SEPTIN9, SERPINE2, SERPINH1, SH2B3, SH2D2A, SH3BP2, SH3PXD2A, SHOX2, SIRPA, SLC16A2, SLC17A9, SLC20A1, SLC2A3, SLC39A14, SLC6A1, SLC6A6, SMTN, SOCS5, SORCS2, SPACA6, SPAG7, SPON1, SQLE, SRL, SSC5D, SSH1, ST3GAL2, ST3GAL4, ST6GAL2, STEAP1, STK10, STK40, STUM, SULF2, SYK, SYNJ2, SYNPO, SYT7, TAGLN, TANGO2, TAP1, TBC1D22B, TCEAL9, TEAD2, TEAD4, TES, TFEB, TGFB1, TGFB3, TGFBI, THBS2, TIMP3, TLL1, TMED3, TMEM106A, TMEM119, TMEM217, TMEM51, TNC, TNFAIP6, TNFRSF12A, TNS1, TOX2, TP53I11, TPM4, TRIB2, TRIP10, TSHZ3, TSPAN11, TTYH2, TTYH3, TUBB, UBASH3B, UBTD1, UNC5B, VASP, VAV2, VDR, VEGFA, WHRN, WIZ, WLS, WWTR1, XBP1, XKR9, ZC3H12A, ZCCHC24, ZNF331, ZNF423, ZNF436

Column: NIHMS1835045-supplement-Supp_table_21_1.xlsx-control_PVneg-Gene
Caption: states, upregulated DEGs included genes involved in extracellular matrix (ECM) remodeling (Figs. S9-11, Table S15-**21**)
Genes (16): ADAMTS14, BHLHE40, CCN1, DAB2, FBLIM1, FGF7, GPRC5A, HES1, LDLR, NR4A1, NR4A3, PDGFRB, PLA2G2A, PLAU, SOCS3, TRIB1
